Source: Rummagene, which extracts columns of genes from supplementary tables. Genes are given as human symbols even where the study used another organism, and not in the table's order.

Genes (8): ATOH1, AQP3, MUC2, GAPDH, CFTR, SLC5A1, CXCL8, WNT4
Column: Table_1.DOCX-0-Gene

Paper: PMC12728359
